Gene lists read by software from the paper's tables and supplementary files (Rummagene). Names were converted to human gene symbols, whatever the organism studied; row order is not kept.

Genes (1756): MAOB DAAM2 SIDT2 WDR1 VARS2 ATP1A3 MFAP3L USP32 PCCA RGMA ATP5PB GATM TNR PRKACB P4HB OPCML ANXA2 ECE1 TMEM109 IMPA1 CHD3 PTGES2 RPS23 AP1AR PCNA ACTC1 SFXN1 MDC1 DLAT SF3B1 UGT1A9 HNRNPK COPA SPTAN1 HSPA9 ABHD12 STAT4 TTYH3 XKR4 GABRG2 TMEM168 ESYT1 STOM SYT9 APLNR ATP5F1B CAMKK2 RNF167 CPT1C PRKCSH RAB5C RPL18A TPP2 ALPL TNPO3 RAB7B BCAT1 SLC25A5 NRP1 IRGM GRIA3 CTSD STMN3 NNT PCDH17 MCM6 SCARF1 MYH9 DDX3X RAB7A NECTIN2 ATG7 SPTLC1 CYFIP1 RP2 CD99L2 ATP1B2 CS RPL7 CLDN1 CAMK2D AP2M1 PPP5C CCT8 CDS2 TMEM106B ADPGK LAPTM5 SLC30A6 H4C1 USP5 UBFD1 DYNC1LI1 ASAH1 RBBP4 LAMP2 MTHFD1L FUBP3 CD46 FCER1G DNAJB6 EIF3A CYB5D2 TM9SF4 DPYSL3 PSMD11 GRIA1 SPRY4 GPM6A CDC42 NRP2 DYNC1I1 SFT2D1 EXOSC2 GNA12 PFKM ME3 MCAM OXCT1 DLST RPLP0 SGPL1 MSN CMTM5 FABP4 ADGRL1 SYT17 SEZ6L RAN HSPA1L SYNJ1 MRPL10 RFX1 PGRMC1 DLG4 RAB10 ATP1B1 CAMK2G CPT1A GRIK2 ARPC3 H3C15 GCSAML ZNFX1 PLSCR4 SMC1A RANBP2 FNDC3A LYVE1 NPC1 RHOB HSP90B1 LAMA4 DLG1 GLB1 FAM131B GLMN MT-CO2 YWHAZ ADD1 INA CD247 AP1B1 CACFD1 B3GLCT SLC25A3 LRRC57 PRKCG AMY1A SRC TMBIM1 ETF1 IFITM2 ACLY SCRIB CAMKV MRFAP1 GNB2 PCBP2 SNAP91 SYT11 TSPAN9 ERGIC2 ACTN1 PRAF2 VPS35 KCNIP2 SLC25A20 SEPTIN11 PDIA3 DHX16 TMEM38B RAB11A UBL3 SELENOF ATAD3A RPS11 TNFRSF10B TAS1R2 BET1L CPD TMEM59 CNTN1 PKP4 UCHL1 GAA PODXL2 OGDHL PAFAH1B3 AHNAK FAM120C CETP RPN2 CAD CKB TNFAIP2 PLEC COX16 WDR46 MPP2 TRAF3 ACADL P2RX7 PRPF19 UBA2 CD68 WDR7 ATL1 DDX5 HNRNPA2B1 BAG2 H2BC12L CD44 XRCC6 CLPTM1 EMC1 ATP1A2 HNRNPA3 SYT3 ARF3 STX5 DAG1 ARHGDIB QDPR SRPRB ATP11A ENG OGDH DUT BCL2L12 DYNC1H1 PSMB1 CTSE PTPRC DNAJC5 CALR ATP4A HMGB1 DIPK1B S100A9 RPL11 ECHS1 APOOL CACNG8 RGS20 COMT KIRREL3 HACL2 ZC3HC1 SYT1 SURF4 VWF RAP2B MOB4 CCT3 CD53 RPL4 SUSD3 MGST3 NSF MTCH1 ACAA1 PRPS2 HACD3 SRCIN1 ATP5ME EPB41L3 DDOST UPF1 CD28 PCDH8 RELL1 FAU CD70 NCAM2 L3MBTL3 EEF1E1 PALM2AKAP2 XPO1 GPHN LBR TNFRSF10A VSIG8 SCAMP3 RPA1 LRRC7 LMBRD1 FRMPD4 ATP2B1 CCDC47 GPX1 SLC25A2 ATG3 GNAQ AUP1 CAPZA1 LYN CSNK1G1 RHOA RPS9 EIF5 ARL6IP5 PPM1G PIP4P2 NLN FXR2 GDI2 RPL6 SPRYD7 PCDHA10 SND1 STARD3NL ZDHHC6 RAB6A MARCKS AKAP1 LLGL1 ANKZF1 SPTBN2 XKR6 CYP51A1 FRS2 OXA1L SLCO4A1 HSPA8 OCIAD1 CHDH ABCB6 NACA LRRC47 SLC25A1 DDX39B TUBB2B UFC1 PTGIR EIF3B PITRM1 TLN1 FZD6 STMN4 RAB38 RPL17 CAND1 EVA1A ESD MTDH PDZK1IP1 OPA1 GLG1 ARF6 CTSB PROCR SLC18A1 ENO1 SELENOH RAB27A SLC39A4 HNRNPA1L2 POLDIP2 TUBB3 DSG2 LMNB1 MYH10 DHRS13 ATP8A1 GRIA4 KANK1 RPL27 ATP6V0A1 TM4SF19 PIP5K1C REEP5 SLC3A2 TMX4 IL6ST LMAN2 NME2 CD3D GIMAP7 SACM1L BRI3BP ZC3H6 SPRED2 MMP14 SIL1 IFITM1 FNBP4 LMAN1 RNF11 ADA SCN1A INPP5A ABCB7 ZBED5 TMEM115 MDGA1 MYH7B PTPRS DBN1 STX11 NPDC1 HSPD1 GAD2 SYT4 LAT2 SHMT2 SPRY2 UBC NME1-NME2 PLP1 ATP5PO KIDINS220 RAB2B HNRNPA1 CTDSPL EIF2S3 DCUN1D3 GDI1 TUFM TUBA1B FAM171B RAP1A CLTC RAB1A CORO1C PHF8 EIF4A1 STX1A FLG PSEN1 GRID1 SERPINB4 PIEZO2 CLDN25 ANXA4 SOD2 BAZ1B CD276 PCDH7 LARS1 ROR1 SPEN B4GALT5 NPM1 SV2A DIAPH1 CLGN RRM1 ZMPSTE24 TUBB6 SELENOT SCN2A PLSCR3 TYSND1 CAPG PSMD6 NTSR1 TEAD1 PACSIN3 EPB41L1 ZNF44 GRIA2 GNAZ SCRN3 TMTC3 TTI2 ANXA6 ATP6V1B2 UBE2K PTPRZ1 CLIC1 IMPDH2 SLC25A6 CCT5 RPL29 TTC1 PRPH EEF1A2 LRPPRC MAGT1 HP1BP3 RAB2A RAB3D SYT13 CCS HPRT1 SLC4A7 SCN9A GJA3 VDAC2 XRCC5 CNBP PLXNB2 CD63 GAP43 PVR PPOX SLC1A4 SLC2A1 CXCL1 TNFRSF10D SLC39A10 BET1 RHOC RAB14 ARL15 MPDU1 DES TFB2M ZNF827 EEF1D REEP1 HCCS MREG NDRG2 RAP2A FMNL1 POR AGO2 BSG MAN1B1 GNA13 SDHD TMEFF1 RRAS INPP4A DYNC1LI2 SEMA4D AKAP10 NAV3 CD14 JUP MBP MFSD6 CADPS DLD CPS1 HADHB MYO1D HK1 PRDX6 PLCB4 HTR1B GNAI2 TNFRSF12A APEX1 RACK1 PACC1 SLC25A4 ACTN4 RPS20 RPL21 SLC1A3 PKP1 CAPZB CNTNAP1 ACSBG1 SFXN3 DMXL2 CTSZ FIG4 ADCY1 IMMT DECR1 VANGL1 DSG1 ARL6IP6 PLSCR1 IDH3A DAGLB SPINT2 TKT RHOG SLC75A1 COX5B HSPA4 GNA15 ALDH1L1 TMEM134 ARL8B VDAC3 ACSF2 PPIB GALNT12 AKAP5 CYBA MUC1 FXYD6 DESI2 GANAB SLC6A1 OTUB1 SFT2D3 MARCHF2 MCU MOG CAPN5 MOBP PTK7 SCARB1 HMGCS2 MSRB2 ETFDH CYB5R3 CD69 TPI1 PGAM5 SNN GPRC5A SCN3A SLC38A2 ZFR CALHM2 CDKAL1 KIF3B YWHAQ TMPRSS4 KRT40 CISD2 GGT7 RPS6 SLC26A2 GALNT10 LSS ADAM10 CBARP RPL30 ALDH6A1 TMCO1 LHFPL3 ZFYVE28 NUP210 SLC1A5 CD47 RPL13 ARMC10 EEF2 PDHA1 SF1 EFR3B TXLNA LRRC59 ARHGAP21 YKT6 CHST7 FOXR1 PSMA6 MACROH2A1 UBXN4 GLCE CXADR PGK1 PTTG1IP ATP1A1 EFEMP1 CD5 NOS2 NT5DC2 GDAP1L1 MLEC ARHGDIA ORAI1 UBE2N EMC8 PIP4K2B PTRH2 BTF3 ECI2 F3 GJC3 PHB2 OPHN1 SYNE3 PCDH10 GNAL MYCT1 DHCR7 TTLL12 GNAO1 POU6F1 RTCB ARF5 SLC39A1 ACTA2 PDHX CANX HPCAL1 DHRS7B PIGT RAP1B CACYBP ITGB1 PRKCB RPL7A LRRC1 RGS7 BPNT1 LETM1 NEO1 YWHAG ECI1 TIMP1 CD3E SURF1 HM13 ARHGDIG PPP1CC SNAP23 MRPL1 ADAR UBA5 TFRC SERINC1 ATP6V0C PGRMC2 FAM177A1 H2BC15 GNAS ARF4 FAM78A CTNND2 SOAT1 ICOSLG SLFN5 TMEM222 MCM7 CLDND1 ETHE1 M6PR SYCP1 SEPTIN7 TMEM50B TPBG SF3B3 ATP2B3 SORCS2 CADM4 RPS19 RGS19 ASIC1 RPL23 SLC43A3 PCDHGB6 CCT2 EBAG9 NPTN SLC35B2 FAM193B HLA-G HSPH1 NONO SLC2A6 TSPAN3 HSP90AA1 PRRT2 RHOT2 RRAS2 SEC61A1 PTGFRN VAPA UBE2M AFG3L2 CHP1 CNTFR PIP4P1 COTL1 ATIC RTN3 USP14 MRPL12 NDFIP1 FYN ACAT2 DNAH1 MLLT3 TALDO1 CD58 STIP1 MRPS18B DPPA2 KALRN GPD2 SCAMP4 CYB5B SLC4A4 PDGFRA NASP THEM6 HMCES FXYD5 EFR3A RPL9 EIF3K H2AJ CCNY ARHGAP45 CLDN11 DHX9 TUBB4B ECH1 PTGES3 EXOC3L4 NCSTN WARS1 DUSP23 HNRNPAB LYPLA1 ARPC1A ANK2 HSPA1A SELPLG CRMP1 STXBP1 SLC6A11 STX10 TEKT1 HADHA TMED1 MYO1G AHCYL2 CST4 ATP6V1H ELOVL1 GLUD1 LAPTM4A MARCKSL1 PHGDH ARL6IP1 MAT2B SLC9A6 RAB5B SEC61B UQCC2 SYT7 EPC1 RFTN1 RNASEK RTN1 TNFRSF8 PCDH9 ERO1A RALA PPP3CA EEF1B2 HSPA5 MKI67 PDCD1 PEBP1 SYN1 LPCAT4 LEPROT ITM2C ALDOA PI4K2A DERL1 IL27RA TM9SF2 PIGN ADCY5 STXBP5 NDUFB8 STX12 CYRIA TBL2 TMEM98 B4GALT1 AHCYL1 RPS15A FKBP8 TRAF3IP3 PALS1 STX6 NPEPPS CYP46A1 HLA-DPB1 RFC1 PRDX3 CORO2B HYOU1 RPS8 SLC1A2 ZEB2 SLC25A36 NCDN TSPAN4 ACTR3 PSMA1 HNRNPU NR4A2 RPN1 CAV2 FSCN1 HNRNPH1 RPS15 ABLIM2 LRRC32 TBXA2R BAK1 DCBLD1 LRP1 FBF1 EEPD1 SLC1A1 SLC17A7 TSPAN11 PGM2 RPS4X SLC25A11 FMNL2 DDX1 PECAM1 DDX17 SPPL2A SPTBN1 CSE1L SELENBP1 PPP3R1 PFKL CPSF1 GPX8 EDC4 NDUFV1 ATP6V0A2 TMX2 KHSRP SEPTIN3 ICAM2 MAP1LC3B PSMA7 ERGIC1 RPS3A IL2RG ZDHHC20 HNRNPA0 TCP1 GSTM1 VCAN RAC1 CD36 SERBP1 RTN4 AP2B1 ENO3 DPYSL2 NTM CYP4X1 COMTD1 MFAP3 MDH2 EIF2S1 RPS12 ILF2 GALNT1 LDHA CKAP4 ADCY9 ACTB UBE2G1 PHB1 UBE2L3 ATG16L1 LONP2 NAPA VAMP2 NCAM1 GNB1 HMOX1 PLIN2 UQCRFS1 CSNK1G3 NFU1 EIF3C ANTXR1 GPRIN3 SDHA CLEC14A MTCH2 MAP1A GSR RPS27A SEC22B MS4A1 TUBA1A DHCR24 ACSL3 PRKDC CHD2 NUMA1 AGPAT1 ADAM17 SPAG9 LRP4 TMPPE FAM184A ISCA2 ADAM23 PUS1 ALCAM STOML3 PCYOX1 PPIA CRYZ CEPT1 CDIPT URI1 EEF1A1 UBE2NL RAB4A RFC2 ANO6 COX6C SUCLG1 NAP1L1 FLOT2 DPYSL4 DNM1 LAT NOP56 MMP15 SYN2 RCE1 BCKDK TMEM126A ATP5MK RPS10 EXOC3L2 ANK1 PARP1 ALDH1B1 KRT17 CARS2 HNRNPUL1 GPI ARF1 PRF1 TPM3 SLC15A3 ATP2B4 ITGA4 SFXN5 DDX6 TENM2 H4C2 TRPM7 CD82 SLC35E2B TMEM63A ANGPT2 PYGB MBLAC2 GRPEL1 ESYT2 TUBB8 FBXL20 PTPRG NAXD TYMP CD99 SEC62 RAB18 MYL6 TMEM97 LGI3 PLPPR1 CTNNB1 P2RX4 GOLGB1 HNRNPC SH3TC1 TXNDC12 MRPS18A ACTBL2 ATP6V1A EPHB2 TM4SF1 HMGCS1 MYADM DBT PTBP1 KCNQ2 SLC35F6 PERP PNP OXSM PMP2 TST PPIAL4A LPCAT1 RPS25 KPNB1 ANXA1 SLC25A10 H2AX TMED10 RAB6B HNRNPF NCEH1 ABCC4 HSPA4L PGAP1 PLPPR2 PAFAH1B1 CAV1 ALDH3B1 ANKS1B RHOQ RPS17 TMX3 KRAS ACOT7 MACF1 TMEM63B RPL35 CFL1 PRDX5 AK4 GAPDH CDC42SE2 PTPRCAP PRPF8 ADCY6 ADCY10 MCRS1 CCDC69 LCK ACSL4 VDAC1 PCDH1 SORT1 GAD1 EPRS1 UQCRC2 TRA2B RPL10 DHRS4 GRIN2A CNRIP1 VAMP1 NOAZFP STXBP3 LAMTOR1 GRK6 BST2 TRAP1 PDIA6 PLPPR3 UBTD2 PDIA4 COL4A1 FAR1 JAG1 RPL19 NME1 LSR INPP5F PI4K2B FGR SCP2 ALDH1A1 SLC32A1 TIMM22 ABHD16A CHCHD3 OSTC PAG1 CORO1B PSMB3 AHNAK2 PSMD1 RPL13A APOO RAB1B SCAMP1 ITPA PZP SLC44A2 EIF3G DSG4 HNRNPM LDLR MARVELD1 HINT3 CLASP1 CYBB MCM3 DCTN4 SPPL2B SLC1A6 AARS1 NRAP PIGK STEAP3 ERMP1 RAB3B HSD17B10 STT3B ZNF426 PCCB ACSL5 CA2 TOMM70 C1QB CYC1 GLIPR2 CDK1 PSIP1 HSPA2 ELAVL3 FAS HTATIP2 LTA4H COMMD9 RPS3 UNC13B PKM PARK7 ENTPD1 GPT2 PSMD2 CD59 UBE2T PODXL PDHB CEMIP2 RALB TSPAN7 JAK1 EIF5A DEGS1 SH3GL2 RARS1 PGD SLC8A2 DPP3 MDH1 HSPA12A YWHAE SCARB2 COPB2 RHBDD2 STX8 CTNND1 YWHAH DLGAP4 PRDX4 TRAPPC3 RPS2 TSPAN6 ARVCF ERBIN CORO1A ATP5F1A ALB SERPINH1 ABCC1 TSPAN14 HSPB1 KIAA2013 VAMP5 SLC5A6 ACAA2 DIRAS2 UBR4 TAGLN2 ITGAL TXNRD1 ACADS EFNB3 HSDL1 YES1 TECR RPL14 RGPD1 SDF2L1 ACOD1 SFT2D2 SFPQ PPP2R1A ACP1 RNASEH1 CBR3 TIMM50 ACTG2 PFKP RPL12 EZR STX7 EIF5A2 SNRPD3 EFTUD2 PRSS8 NALCN LNPEP SYT2 CERS2 GOLIM4 PGAM1 SEPTIN8 GPM6B RPL8 ATP1B3 GDF5 SLC7A6OS TMEM33 TUBB MPP1 FARSB CTDSP1 PCBP1 CD74 ATP2B2 LGALS7 EIF6 TMEM43 AP2A2 FAM219B GSTP1 JAM3 DARS2 DNAJC11 CTNNA1 BRSK2 GNA11 KCNJ10 PTPRN2 MIOS RAB4B EIF4A3 ATG12 ADGRL3 SLC8A1 UBA1 MAP6 LY9 VAMP7 SPCS2 DHX30 PTPRF GPX4 GSTO1 CNR1 PDXK EPHA5 CD38 TAP1 CD37 RPL3 AHCY RPS16 H2BC1 GDAP1 ATP2A2 SYNGAP1 TESC NDUFA9 DSP IDH2 AHSA1 PURA ARCN1 PSPC1 GNAI1 AK1 ZDHHC5 ITGA2B ITGA3 MDGA2 RPS5 THY1 SLC12A5 KAT6B RSPRY1 PCF11 ALDH18A1 LRRFIP1 ITM2B PLCB1 TMEM184C KCNMA1 GNPAT SLC6A17 GNA14 DPP6 YWHAB PBXIP1 H3-3A DLGAP2 ERGIC3 VCP SNAP25 SLC30A1 GOT1 NOS3 THBD SCAMP2 TMT1B FAM171A1 ATXN7 PC PRDX1 CD48 UBA52 ALDH3A2 RFFL SMPD3 CDIP1 CYRIB RPS13 DUSP15 TMEM50A INF2 FAM120A TUBA1C RPL10A CCT7 NFXL1 CLDN23 CCT6A NEFL HNRNPD ALDH9A1 PRXL2A PDLIM1 DHX15 VTI1B GPRIN1 CD81 PPP1CB HMBS ANTXR2 C1QBP CCAR2 TC2N CAMK2A CMTM3 NRCAM RAB8A VIM SUPT16H SCAMP5 EFHD2 ICAM5 TSPAN18 ABAT APRT L1CAM STX16 NIPSNAP1 OFD1 BCAM COIL IL10RB SLC44A1 FAM20B LMBRD2 PANK4 TXNRD2 CHST11 STX2 PIP GALNT2 CLDN5 HIC2 NSUN2 CCT4 TRPV2 ARFGAP1 LAMP1 REXO2 ABHD17B AP2A1 UBE2V1 HRAS AGER FBLIM1 NDUFB4 IGF2R ATP2C1 SQLE ASTN1 ATP2A3 MYO5A STX1B COPG1 RELL2 SNCB HSD17B12 PLCD3 MYH14 U2AF1 MPST FCER2 RAB3A RPL37 FLNA MAP1B PRDX2 DNAJC6 RER1 PSMB5 MAML3 ATP5F1C NRAS ALDOC POMGNT1 SVIP MAP4 VEZT CD151 GOT2 RAC2 RPL5 TMX1 SSRP1 LHFPL2 COXFA4 NRSN2 RAB8B ASNS CAMK2B PSD3 ADGRG6 ATP11B SLC7A1 METAP2 NQO1 ACSL6 GNAI3 IGSF8 PLD6 H2BC13 ATP5MG EMC4 S1PR1 FBP2 DDX39A ATP13A3 PHYHIPL SELENOO EEF1G GLUL ZDHHC12 TAF12 PDE10A AKAP7 RGS8 FLNB GRIN2B PDXP TTLL3 CASK TTN HMOX2 FERMT2 PRG2 VSNL1 ACTG1 MTHFD1 SAMM50 FLOT1 CFL2 MGLL LCP1 CCNYL1 KCNAB2 APMAP MCOLN1 COL4A2 HSPE1 ZDHHC17 CDCP1 ZGPAT IFFO1 GABARAPL2 EPHA3 DDB1 NDUFS1 PAICS HDLBP EVA1B LGALS1 SEC11A DTNA RFX3 NEFM RHOJ SLC25A33 MATR3 PREB GPRC5C PALM STT3A DOC2A VAMP4 ACAT1 PIK3R1 ILDR2 IDH1 RPL15 NRM PFN1 RAB35 DLG2 OSMR RPS24 CNPY2 WDR37 SLC16A3 SEPTIN6 PRKCA PRKCE ENO2 ITGA6 TSPAN15 DENND11 ME1 MOGS GLS S100A14 PDE2A ERP29 JAM2 UBE2G2 HEPACAM DOLPP1 ITGA5 RAP2C TMEM11 AKAP9 ITGB4 EFCAB14 DAGLA TTYH1 TET2 CMTM7 SLC19A1 RRS1 SIDT1 GRHPR FASN UGT1A8 VANGL2 IFITM3 STOML2 KHDRBS1 TOMM40 ERP44 GAPDHS LGALS9 PPIF SLC9A9 ABHD17A CRIM1 GOLGA7 H3C1 ACO2 TSPAN33 PSMC1 DCTN1 SLC46A1 TCERG1 VAMP3 ATP9A PSMA4 FTL SLC23A2 LDHB CDC42SE1 DPYSL5 RPL18 IPO5 NUCLEOLIN MYOF GFPT1 ATP2A1 HSP90AB1 PSMA3 CYCS RALGAPA2 ITGB2 SPCS3 ANK3 NCLN UBE2L6 TMEM238 SNRNP200 HDAC1 TLCD1 SEH1L CD9 CSNK1G2 RPLP1 CISD1 CLEC2D LGI1 UQCRC1 STING1 UBTD1 EIF3H ZDHHC13 TXN SOD1 RHEB HNRNPL CLCN6 CLDN3 DAAM1 COX4I1 RPS7 GNB4 SUSD5 NFASC SRGN ALDH5A1 NELFB FAM162A PCNX3 PLP2 PSMB8 ABHD17C SPRED1 NFIA ATRN HLA-E RPL3L ABCE1 IARS1 CNP FABP5 TENM4 SLC25A12 STX4 ALDH2 PSME2 ACTA1 SLC4A2
Column: pcbi.1004405.s001.xls-SUMMARY-Unnamed_6
Caption: Supp. **S1 Table**  Compendium of published mammalian palmitylomes.(XLS)  Click here for additional data file

Genes (418): UBE2N SLC6A17 CDC42 PRKCG CTNNA1 CCT3 DBN1 CAND1 GAP43 QDPR TTYH3 IGSF8 GRIA2 FRMPD4 RPS16 NIPSNAP1 GRIN2B AP2A1 MYH10 SCAMP3 STX4 PRDX2 CAMK2B PKP4 GSTP1 CTNND2 STX5 CADM4 CAPN5 ARPC1A GRIA1 ATP2A2 KRAS DLGAP2 PFKL SYNJ1 CAMK2A ANK3 VDAC3 EEF1A1 RAB2A GRIK2 YWHAE PPP2R1A PTPRG EZR SEPTIN8 SYN1 RALA DNAJC11 RPL29 SLC8A2 STX8 SCAMP5 RAB6B SCAMP2 TUBA1A RPL6 TUBB3 P2RX7 ADCY1 RAP2B TRAPPC3 RTN4 RAB8B KCNMA1 PALM MAOB UCHL1 ATP6V1B2 SCAMP1 YWHAB ATP1B1 STX1B TCP1 AP2B1 HRAS RAC1 PHGDH GDI2 GNAI1 ADCY5 SLC2A1 VCP RHOA PDIA3 CNRIP1 PGK1 CACNG8 SLC12A5 TKT DNAJC5 GNAZ CRMP1 GRIA4 ANXA6 RAB35 IDH1 DLG2 ARL8B ENO2 SYT3 TTYH1 SCN3A SMPD3 ARPC3 NPEPPS ANXA2 STXBP1 NCAM2 DOC2A INPP4A HSPH1 RAB4A CAMK2D DPYSL3 GAPDH VSNL1 ADCY9 THY1 SEPTIN11 FLOT1 ANXA1 NME2 SLC3A2 SLC1A6 ATP1A2 SYT7 TNR SCN9A SLC30A1 PSEN1 YWHAG LRRC7 PGRMC1 ATP1B2 GLS SYT2 CAPZB SCN2A PGM2 KCNJ10 VAMP4 SNCB ANK2 GPM6A RAP1B YWHAH LAMP1 LDHA ADD1 CYFIP1 ATP2B2 RAB5C NCDN VAMP2 MDH1 STX6 LAMP2 GNAO1 PFKM ATP2B1 DNM1 TUBB MYL6 DLG1 SLC30A6 RAB1A RAB3D DLG4 GDAP1L1 TUBB2B CCT8 SPTBN1 CALR HPCAL1 CNR1 MAP6 SLC32A1 STX7 RAP2A PRKACB WDR1 STX2 RAB18 PIP5K1C ARFGAP1 CNTN1 PALM2AKAP2 USP5 PCDH1 GNAI2 CLTC RPS27A DMXL2 GNAL VAMP3 NCSTN ARF4 ACTG1 STX12 NDRG2 GABARAPL2 MGLL ABHD12 NEFM FLOT2 STIP1 INA FSCN1 FASN HSPA5 DIRAS2 VAMP1 LGI1 MYO5A AP1B1 PPP3R1 SLC25A4 RPS3A NEO1 SYT9 WDR37 RHOB RPL4 ICAM5 SLC1A2 SLC1A3 PHB1 PEBP1 RAB4B ATP2B3 VDAC1 GPM6B PDE2A HSP90AA1 LRP1 VAPA KPNB1 EEF2 VAMP7 OPCML EPB41L1 DNAJC6 GNA13 NPTN CD47 ACTN1 GNA11 GNB2 SNAP91 GNAQ PFKP SAMM50 UNC13B RTN3 CA2 ATP1A1 EEF1A2 ACTB GNAI3 KIDINS220 ENO1 CORO1A SV2A ARL6IP5 RAB1B ATP8A1 RPL13 SYN2 CORO2B CNTNAP1 ATP2B4 AHSA1 DPYSL5 NEFL STX1A CCT6A YWHAZ RPS9 SEPTIN3 ATP6V1A DLGAP4 ASTN1 COTL1 CAMK2G PPP1CB DPP6 NCAM1 PLCB1 DYNC1I1 PRDX1 MAP1A CCT4 STXBP5 TMED10 NAPA SYT1 MGST3 PLP1 STXBP3 SH3GL2 ARHGDIA MPP2 NME1 ACSL3 NFASC CASK STX16 GNB4 NSF MAP1B HK1 SNAP23 GDAP1 PPP3CA ATP6V0A1 GNAS PYGB PRKCE EPB41L3 GNA12 PURA UBA1 SLC18A1 TXN SCN1A CKB SLC4A4 MARCKS CCT7 GRIA3 OTUB1 DYNC1H1 GRIN2A PTPRS SEPTIN6 MARCKSL1 GPRIN1 ERBIN AP2A2 SLC1A1 ACTR3 CCT2 SPTAN1 SPTBN2 HSPA12A GNB1 KCNAB2 GNA15 PIP4K2B PLCB4 ADAM23 GDI1 RAB6A RAB3B CADPS MBP CTNNB1 ADGRL1 GNA14 HTR1B GABRG2 P4HB ATP6V1H PPIA PSD3 DPYSL2 SLC25A5 AP2M1 L1CAM DPYSL4 MYH9 WDR7 GANAB RAB5B ATP1A3 PAFAH1B1 PGAM1 HSPA4L RAB3A RAB8A YWHAQ CANX C1QBP PPIB RTN1 BSG HSP90B1 HSPA4 SLC6A1 PRKCA HSPA8 POR SLC8A1 RAB10 RAB7A GOT1 MOG MACF1 SLC1A4 SNAP25 PFN1 RPL10 ATP6V0C DCTN1 CTNND1 SEPTIN7 ALCAM PDIA6 CNP PDXP SLC17A7 PALS1 PTPRN2 RAB14 RGS7 CFL1
Column: pcbi.1004405.s011.xlsx-Sheet1-S11_Table_Palmitoylated_proteins_from_the_palmitoylation_compendium_that_are_synaptic_proteins
Caption: 2.22x10-16; 95% CI = 5.22–6.85 fold; Fig 4B, with 419 of the 1,028 (41%; **S11 Table**)  Palmitoylated proteins from the palmitoylation compendium that are synaptic proteins.(XLSX)  Click here for additional data file

Paper: PMC4537140
